Source: Rummagene, which extracts columns of genes from supplementary tables. Genes are given as human symbols even where the study used another organism, and not in the table's order.

Genes (9): ITIH3 SAA4 APOC2 XPNPEP1 ORM1 NCAM1 LBP SAA1 CRP
Column: 41598_2024_Article_64750.nxml-Table_1-Entry_name

Paper: PMC11183109
